Paper: PMC12126560
Source: Rummagene, which extracts columns of genes from supplementary tables. Genes are given as human symbols even where the study used another organism, and not in the table's order.

Column: 41598_2025_3945_MOESM1_ESM.docx-1-name
Genes (11): BRCA1, COL13A1, FOXP3, KDR, KRT79, LAMA1, LCN2, MYH10, MYO10, SPRR4, VANGL2
